Paper: PMC8310924
Gene lists read by software from the paper's tables and supplementary files (Rummagene). Names were converted to human gene symbols, whatever the organism studied; row order is not kept.

Column: mmc4.docx-2-Antigen; mmc1.docx-2-Antigen
Caption: Multimedia component 4
Genes (20): B3GAT1 BTLA CCR4 CCR6 CCR7 CD160 CD244 CD27 CD28 CD69 CXCR3 ENTPD1 IL7R ITGA1 ITGAE KLRB1 LAG3 NT5E PDCD1 SELL

Column: mmc4.docx-8-Antigen; mmc1.docx-8-Antigen
Caption: Multimedia component 4
Genes (5): B3GAT1 CCR6 HAVCR2 IL17A PTPRC

Column: mmc4.docx-9-Antigen; mmc1.docx-9-Antigen
Caption: Multimedia component 4
Genes (12): CCR4 CCR7 CD4 CD8A CTLA4 CXCR3 IL7R KLRK1 LAG3 NCAM1 PDCD1 TIGIT
